Paper: PMC11905846
Gene lists read by software from the paper's tables and supplementary files (Rummagene). Names were converted to human gene symbols, whatever the organism studied; row order is not kept.

Column: mmc1.pdf-16-CD79A
Genes (6): SYK, CARD11, CD79B, GAPDH, BLK, BTK
